Paper: PMC6984796 (part 14 of 16)
Source: Rummagene, which extracts columns of genes from supplementary tables. Genes are given as human symbols even where the study used another organism, and not in the table's order.

Column: Supplementary_Data2.xlsx-Hx_scr_DLD1-ENSEMBL
Caption: expressed between siMB and MB+ control cells under equivalent oxygen conditions (Tables I and **SI**)
Genes (2014): AAGAB, AAK1, AAMP, AARS1, ABCA2, ABCA7, ABCB1, ABCC1, ABCC3, ABCE1, ABCF1, ABITRAM, ABR, ABTB2, ACAA1, ACAA2, ACADVL, ACAP2, ACAT2, ACBD3, ACD, ACER3, ACIN1, ACLY, ACOT13, ACOT7, ACOX1, ACP1, ACSL4, ACSS2, ACTB, ACTG1, ACTL6A, ACTN4, ACTR1A, ACTR5, ADAM15, ADAR, ADD1, ADD3, ADGRG1, ADGRG6, ADRM1, ADSL, AFDN, AGAP3, AGO2, AGO3, AGRN, AHCTF1, AHCY, AHCYL1, AHDC1, AHNAK, AHNAK2, AIFM2, AIP, AKAP17A, AKAP8L, AKAP9, AKR1A1, AKR1C3, ALDH18A1, ALDH1B1, ALDH2, ALDH3A1, ALDH9A1, ALDOA, ALG13, AMFR, AMOTL2, AMPD2, ANAPC11, ANGEL2, ANGPTL4, ANKIB1, ANKLE2, ANKRD13D, ANKRD17, ANKRD27, ANKS3, ANKZF1, ANLN, ANO10, ANO9, ANXA11, ANXA2, ANXA4, ANXA6, ANXA7, AP1B1, AP1G1, AP1M1, AP1M2, AP1S1, AP2A1, AP2A2, AP3B1, AP3M1, AP5Z1, APBA3, APBB2, APBB3, APEX1, APH1A, APMAP, APOBEC3B, APOL2, APP, ARCN1, AREG, ARF1, ARFGAP1, ARFGAP2, ARFGAP3, ARFGEF1, ARFGEF2, ARFGEF3, ARHGAP11A, ARHGAP17, ARHGAP29, ARHGAP35, ARHGAP5, ARHGEF1, ARHGEF12, ARHGEF16, ARL5A, ARMC5, ARMCX3, ARPC2, ARRDC4, ARSA, ASAH1, ASAP2, ASB6, ASCC2, ASCC3, ASMTL, ASNS, ASNSD1, ASPH, ASXL1, ATF6, ATG16L1, ATG2A, ATG4B, ATG9A, ATIC, ATL2, ATP11A, ATP11B, ATP13A3, ATP2B4, ATP2C2, ATP5F1B, ATP5MJ, ATP6AP2, ATP6V1A, ATP6V1C1, ATXN2L, ATXN3, AURKA, AURKB, AVL9, AXIN1, AXIN2, AZIN1, B2M, B3GNT2, B3GNT3, BACH1, BAG1, BAG6, BAIAP3, BAP1, BBS2, BCOR, BCR, BHLHE40, BIRC6, BLCAP, BLTP1, BLTP3B, BLVRA, BMAL2, BMP1, BMS1, BRD2, BRD4, BRF2, BROX, BRPF3, BRWD1, BRWD3, BSG, BSPRY, BTAF1, BTF3, BTF3L4, BTN2A1, BYSL, BZW1, C11orf24, C11orf68, C12orf76, C18orf21, C19orf33, C19orf53, C1orf174, C1orf52, C2CD2L, C3orf52, C5orf15, C6orf15, CACTIN, CALR, CALU, CAMK2N1, CAP1, CAPG, CAPN1, CAPN2, CAPN7, CAPN8, CAPRIN1, CAPRIN2, CAPZA2, CAPZB, CARNMT1, CARS1, CASC3, CASP7, CAVIN1, CBLC, CBR4, CBX3, CCDC12, CCDC137, CCDC14, CCDC174, CCDC22, CCDC47, CCDC50, CCDC57, CCDC6, CCDC9, CCDC90B, CCDC91, CCHCR1, CCNA2, CCNB1, CCNH, CCNI, CCNL1, CCNT2, CCS, CCT5, CCT6A, CCT7, CCT8, CCZ1B, CD2AP, CD63, CD99, CDA, CDC25B, CDC37L1, CDC42BPA, CDC42EP1, CDC73, CDCP1, CDH17, CDH3, CDK1, CDK11B, CDK13, CDK20, CDK7, CDK8, CDKN2AIP, CDR2L, CDT1, CDX2, CEBPB, CEBPZ, CELF1, CEMIP2, CEP350, CEP55, CEP70, CFAP36, CFAP68, CGGBP1, CHCHD10, CHD1, CHD1L, CHD2, CHD3, CHD4, CHD8, CHEK1, CHID1, CHMP5, CHMP7, CHORDC1, CHPF, CHPT1, CHSY1, CHTF18, CIAPIN1, CIBAR1, CIC, CKAP2, CLASRP, CLIC4, CLINT1, CLIP1, CLIP2, CLK2, CLPTM1, CLPTM1L, CLSTN1, CLSTN3, CMC2, CMPK1, CMTM6, CMTM7, CNDP2, CNOT1, CNOT12, CNOT4, CNPPD1, CNST, CNTROB, COASY, COBL, COG1, COG4, COG5, COG6, COLGALT1, COMMD10, COMMD2, COPRS, COPS2, COPS4, COPS7A, COPS8, COPZ1, COQ10B, COQ3, COQ4, COX10, COX4I1, CPA4, CPNE1, CPOX, CPPED1, CREBZF, CREG1, CRELD1, CRELD2, CREM, CRTC2, CRTC3, CRYBG2, CSF1R, CSGALNACT2, CSK, CSNK1D, CSNK1E, CSRNP1, CST7, CTBP1, CTCF, CTNNA1, CTNND1, CTSB, CTSH, CTU2, CUL2, CUX1, CWC15, CWC22, CWC27, CWF19L2, CXXC1, CYBA, CYBRD1, CYC1, CYP20A1, CYP2J2, CYP4F11, CYRIB, CYTH2, DAG1, DALRD3, DAPK3, DAXX, DBN1, DBP, DBT, DCAF11, DCAF12, DCAF13, DCAF6, DCP2, DCTN4, DCTN5, DDB1, DDHD2, DDOST, DDR1, DDRGK1, DDX1, DDX10, DDX18, DDX21, DDX24, DDX27, DDX3Y, DDX41, DDX56, DDX6, DEK, DENND1C, DENND3, DENND5A, DERL2, DGAT1, DGKD, DGUOK, DHCR7, DHRSX, DHTKD1, DHX15, DHX30, DHX38, DIAPH1, DIS3, DLD, DMAC2, DNAAF5, DNAJA3, DNAJB11, DNAJB2, DNAJB9, DNAJC10, DNAJC5, DNHD1, DNM2, DNPEP, DNTTIP2, DOCK5, DOCK6, DOHH, DOK4, DPAGT1, DPF2, DPH7, DPM1, DPP7, DPYSL2, DSTN, DTX2, DUSP11, DUSP23, DUSP5, DUSP6, DYNC1H1, DYNC1LI2, DYNLL1, E2F5, E2F6, E4F1, EARS2, ECHS1, ECM1, EEF1B2, EEF1D, EFEMP2, EFHD1, EFNA1, EFTUD2, EGR1, EHBP1, EHBP1L1, EHD1, EHD4, EIF2AK2, EIF2AK4, EIF2B5, EIF3B, EIF3F, EIF3G, EIF4A2, EIF4E, EIF4G2, EIF4G3, EIF5, EIF5B, EIF6, EIPR1, ELAC2, ELF1, ELF2, ELF3, ELL2, ELMO3, ELOVL1, ELP4, EMG1, EML2, EML4, ENPP4, ENTPD4, ENTPD6, EP300, EPB41L4B, EPB41L5, EPC1, EPCAM, EPHA1, EPHA2, EPN2, EPRS1, EPS15, ERBB2, ERBB3, ERBIN, ERCC1, ERCC3, ERCC5, ERH, ERO1A, ESD, ESRP1, ESYT1, ESYT2, ETFA, ETNK1, EVI5, EXD2, EXD3, EXT1, EZR, F2RL1, F3, FAAP20, FAM110A, FAM114A1, FAM120A, FAM120AOS, FAM162A, FAM171B, FAM177A1, FAM193A, FAM193B, FAN1, FAR1, FARP1, FARSA, FASN, FASTKD4, FAT1, FBLIM1, FBXL15, FBXO2, FBXO34, FBXO42, FBXO7, FBXO8, FCHSD1, FDFT1, FEZ2, FGD6, FGFR1OP2, FGFR4, FHIP1B, FHIP2B, FIBP, FIP1L1, FKBP15, FLII, FLNA, FLNB, FLOT1, FNDC3A, FOCAD, FOS, FOXA1, FOXJ3, FOXK1, FOXQ1, FRA10AC1, FRG1, FRMD8, FRS2, FTSJ3, FUBP3, FUCA1, FURIN, FXYD5, FYN, FYTTD1, G3BP2, GAA, GAB1, GABARAPL1, GADD45B, GADD45GIP1, GAK, GALC, GALNT1, GALNT3, GALNT6, GARS1, GART, GAS2L1, GBA2, GBE1, GBF1, GBP3, GCAT, GCC2, GCN1, GDF15, GDPD5, GGA1, GGCX, GGH, GGT1, GHITM, GIGYF1, GIGYF2, GLB1, GLG1, GLRX3, GLTP, GLYR1, GM2A, GMFB, GMPR2, GNAS, GNL3, GOLGA1, GOLGA3, GOLGA4, GOLGA5, GOLT1B, GOT2, GPANK1, GPC1, GPN2, GPR108, GPR35, GPRC5A, GPRIN2, GPX1, GPX4, GRB7, GRHL3, GRHPR, GSE1, GSPT1, GSTM4, GSTO1, GTF2F1, GTF2IRD1, GTF3C1, GTF3C3, GUSB, GYG1, H2AX, HADH, HADHA, HADHB, HAPSTR1, HARS1, HARS2, HCFC1, HDAC5, HDGF, HDLBP, HEATR1, HECTD1, HELZ, HELZ2, HEMK1, HERPUD1, HEXB, HIBADH, HIBCH, HID1, HINT3, HIPK3, HJURP, HK2, HLA-A, HLA-B, HLA-C, HLA-E, HLA-F, HLA-G, HM13, HMGA1, HMGCR, HMGCS1, HMGXB3, HNF4A, HNRNPA2B1, HNRNPC, HNRNPD, HNRNPDL, HNRNPF, HNRNPH2, HNRNPH3, HNRNPU, HNRNPUL1, HOMER1, HOXB7, HPF1, HPS4, HPS5, HS1BP3, HSBP1L1, HSDL1, HSF1, HSP90AA1, HSP90B1, HSPA8, HSPH1, HTATIP2, HUS1, HYOU1, IARS1, IARS2, ICAM3, ICE1, ID2, ID3, IDH1, IER3, IFIH1, IFITM2, IFNAR1, IGF2R, IGHMBP2, IKBIP, IL17RC, ILF3, IMMT, IMP4, IMPACT, INAFM1, INAVA, INF2, INPP1, INPP5A, INTS1, INTS11, INTS4, IP6K2, IQGAP3, IRAK1, IREB2, IRF6, IRF7, IRS1, ISG15, ITCH, ITGA3, ITGB5, ITM2B, ITPR3, ITPRID2, ITSN2, JMJD1C, JMY, JTB, JUP, KANSL1, KANSL2, KARS1, KAT2A, KATNA1, KCTD20, KCTD3, KDELR3, KDF1, KDM3A, KDM4B, KDM5C, KDM6B, KEAP1, KGD4, KHNYN, KHSRP, KIAA1143, KIAA1671, KIF1C, KIF5B, KIFC1, KIFC3, KIT, KLC3, KLC4, KLHL12, KLK1, KLK10, KMT5B, KNSTRN, KPNA1, KPNB1, KRABD5, KRI1, KRT13, KRT15, KRT19, KRT8, KRT80, KYAT1, KYAT3, LAD1, LAMA3, LAMA5, LAMB1, LAMB2, LAMB3, LAMC1, LAMC2, LARP1, LARP4, LARS1, LATS2, LBR, LCA5, LCMT1, LDAF1, LDLR, LDLRAP1, LEMD3, LENG8, LETM1, LGALS1, LGALS3, LGALS3BP, LGALS8, LGR4, LHPP, LIMA1, LIMCH1, LIMS1, LINS1, LIPA, LIPG, LIPH, LLGL1, LLGL2, LMAN1, LMBRD1, LMF2, LMNA, LMNB2, LMO7, LONP1, LONRF1, LPCAT2, LRCH1, LRP10, LRP8, LRRC40, LRRC59, LRRC8A, LRRFIP1, LRRFIP2, LRSAM1, LSM12, LSR, LSS, LTN1, LUC7L3, LUZP1, LYAR, LYPLAL1, LYSMD3, LZTR1, MACF1, MAD1L1, MAD2L2, MAGED2, MAGEF1, MAMDC4, MAN1A1, MAN1B1, MAN2A1, MAN2B1, MANBA, MAP1S, MAP2K7, MAP3K1, MAP3K7, MAP3K9, MAP4, MAP4K3, MAP4K4, MAP4K5, MAP7, MAP7D1, MAPK7, MAPK9, MAPKAPK2, MAPKAPK5, MARCHF5, MARCHF6, MARCHF7, MARK3, MAT2B, MATR3, MBD1, MBD2, MBIP, MCM3AP, MCM7, MCPH1, MCRIP2, MCUB, ME1, MEAK7, MECP2, MED10, MED15, MED16, MED18, MED24, MEN1, MEPCE, MET, METTL21A, METTL22, METTL25B, METTL3, METTL4, MEX3C, MFGE8, MFHAS1, MGAT1, MGAT5, MGMT, MIA3, MIB2, MICAL1, MICB, MIDEAS, MIER1, MIER2, MINDY1, MINK1, MISP, MKI67, MKNK1, MKNK2, MKRN1, MLF1, MLLT3, MLPH, MLX, MMADHC, MMP14, MMS19, MMUT, MON1B, MORF4L2, MOV10, MPHOSPH10, MPHOSPH6, MPI, MPRIP, MPST, MPZL1, MROH1, MROH6, MRPL18, MRPL20, MRPL23, MRPL28, MRPL35, MRPL37, MRPL39, MRPL51, MRPL52, MRPL9, MRPS27, MRPS31, MRPS5, MRS2, MSH3, MSRB2, MST1R, MSX2, MT2A, MTA2, MTCH2, MTF2, MTHFD1, MTIF2, MTREX, MUC13, MUL1, MUS81, MVD, MVP, MYBBP1A, MYEOV, MYG1, MYH14, MYH9, MYLIP, MYO10, MYO18A, MYO1C, MYO1E, MYO5B, MYO6, MYO9B, MYOF, MYSM1, NAA15, NAA20, NAA25, NAA38, NABP2, NACA, NAMPT, NAPG, NARS2, NAT10, NAXE, NBAS, NBN, NBR1, NCAPD2, NCAPG, NCDN, NCKAP1, NCLN, NCOA7, NCOR1, NCOR2, NCSTN, NDEL1, NDUFA6, NDUFB5, NDUFS1, NDUFS4, NDUFS7, NECAP1, NEK2, NELFA, NELFB, NELFE, NEMF, NEURL4, NF1, NFE2L1, NFIC, NFKBIA, NFKBIL1, NFX1, NGDN, NIBAN2, NIF3L1, NIN, NIPA2, NIPBL, NISCH, NLE1, NLRP2, NME3, NOB1, NOC2L, NOLC1, NOM1, NOMO1, NONO, NOP56, NOSIP, NOTCH2, NPC1, NPC2, NPDC1, NPEPPS, NPLOC4, NPM1, NPRL2, NPRL3, NQO1, NQO2, NR1D1, NR1D2, NR1H2, NR4A1, NRDC, NRP1, NSD2, NSFL1C, NSL1, NSMCE1, NSUN2, NSUN4, NT5C3B, NT5DC2, NTAQ1, NUB1, NUCB1, NUCB2, NUCKS1, NUCLEOLIN, NUDCD1, NUDCD3, NUDT2, NUDT22, NUFIP2, NUMA1, NUP153, NUP205, NUP210, NUP54, NUP58, NUP85, NUP98, NUSAP1, NUTF2, NXN, OAF, OAT, OCIAD2, ODF2, ODR4, OGA, OGFR, OLA1, OLR1, OPTN, ORC5, OSBP, OSBPL2, OSBPL5, OSBPL8, OSBPL9, OSER1, OSGIN1, OSGIN2, OTUD3, OXA1L, OXNAD1, P3H1, P4HA1, P4HA2, P4HB, PABPC1, PAFAH1B3, PAICS, PAIP1, PAK1, PALD1, PAN2, PANK4, PANX1, PAPOLA, PAPSS2, PARD3, PARK7, PARL, PARP10, PARP2, PATJ, PBX2, PCGF1, PCID2, PCIF1, PCM1, PCMT1, PCNP, PCNX3, PCNX4, PCYT2, PDAP1, PDCD11, PDCD4, PDCD6IP, PDE4DIP, PDHX, PDIA3, PDIA4, PDLIM5, PDLIM7, PDS5A, PDXDC1, PEMT, PER1, PES1, PEX16, PEX2, PEX5, PFDN4, PFKL, PFKP, PGAP6, PGD, PGGHG, PHACTR4, PHF1, PHF23, PHF3, PHF8, PHLDB2, PHPT1, PHRF1, PI4KB, PIAS4, PIBF1, PIEZO1, PIGT, PIH1D1, PIK3C2A, PIK3CB, PIKFYVE, PIM3, PITPNM1, PITRM1, PITX1, PJA2, PKM, PKP2, PLCD3, PLCG1, PLD2, PLEC, PLEKHA1, PLEKHB2, PLEKHF2, PLEKHG3, PLEKHG5, PLEKHG6, PLGRKT, PLIN3, PLOD3, PLPBP, PLPP2, PLRG1, PLS1, PLS3, PLXNA3, PLXNB2, PML, PNISR, PNN, PNP, PNPLA6, POC1B, PODXL, POLD2, POLDIP2, POLDIP3, POLE3, POLE4, POLG, POLR1E, POLR2A, POLR2B, POLR2E, POLR2G, POLR2J, POLR3A, POLRMT, POMGNT1, POMP, PON2, PPARG, PPCS, PPFIBP1, PPIG, PPL, PPM1G, PPP1R12A, PPP1R15A, PPP1R26, PPP1R7, PPP2R1A, PPP2R2A, PPP2R2D, PPP2R5D, PPP4R1, PPP4R2, PPP4R3A, PPP5C, PPP6R3, PRCC, PRDX5, PRDX6, PRELID3B, PREP, PRIM2, PRKAR2A, PRKCZ, PRKD2, PRKD3, PRMT1, PRMT2IP, PRMT3, PROS1, PRPF38B, PRPF4, PRPF40A, PRPSAP2, PRR11, PRR14, PRRC2A, PRRC2C, PRSS23, PSAP, PSMA7, PSMB1, PSMB4, PSMB7, PSMB9, PSMC6, PSMD11, PSMD4, PSMD6, PSMD7, PSME2, PSME4, PSMF1, PSMG2, PSPC1, PSPH, PSTK, PTBP1, PTBP3, PTCD3, PTGFRN, PTPN1, PTPN12, PTPN2, PTPN23, PTPRF, PTPRU, PTTG1, PTTG1IP, PWP1, PWP2, PWWP2B, PXN, PYCR1, QPRT, QSOX1, R3HCC1, R3HCC1L, R3HDM4, RAB11FIP1, RAB14, RAB17, RAB3IP, RABGAP1, RABL6, RACGAP1, RAD17, RAD23A, RAI1, RALA, RALGPS2, RALY, RAN, RANBP2, RANBP3, RANBP9, RANGAP1, RARS1, RASD1, RASSF9, RAVER1, RB1CC1, RBIS, RBL2, RBM10, RBM19, RBM25, RBM26, RBM3, RBM33, RBM39, RBM47, RBM6, RBMS2, RBMX, RBSN, RC3H2, REEP4, REEP5, RELT, RER1, RERE, RETREG2, RETSAT, REXO1, RFNG, RGL3, RGP1, RGPD2, RGS16, RHBDD1, RHEB, RHOA, RHOB, RHOD, RHOT2, RHOV, RIC8A, RICTOR, RIF1, RINT1, RIPK2, RIT1, RLF, RLIG1, RMDN3, RND3, RNF111, RNF126, RNF138, RNF139, RNF149, RNF40, RNF44, RNH1, RNMT, RO60, ROCK1, RPAP1, RPAP2, RPF1, RPL10, RPL10A, RPL11, RPL12, RPL13, RPL13A, RPL14, RPL19, RPL22, RPL24, RPL37, RPL4, RPL6, RPLP0, RPLP2, RPN1, RPN2, RPRD1A, RPS15A, RPS19, RPS20, RPS24, RPS25, RPS3A, RPS6KA1, RPS6KA4, RPS6KC1, RPS7, RPSA, RPUSD4, RRBP1, RREB1, RRM2, RRP12, RRP1B, RRP7A, RSF1, RSL1D1, RSPRY1, RSRP1, RTN3, RTN4R, RUSC1, RUSF1, RWDD4, RXRA, RYBP, SACK1H, SACM1L, SAFB, SAMD4A, SAMM50, SAP30BP, SART1, SAT1, SATB2, SAV1, SBF1, SBNO1, SBNO2, SC5D, SCAF1, SCAF11, SCAF8, SCAMP1, SCARB2, SCD, SCG5, SCNN1A, SCRIB, SCRN2, SDC1, SDC4, SDCBP2, SDE2, SDF4, SDHA, SDHAF1, SDR39U1, SEC13, SEC14L1, SEC23A, SEC23B, SEC23IP, SEC24A, SEC24D, SEC31A, SEC62, SEC63, SEH1L, SELENON, SELENOW, SEMA3F, SEMA4B, SEMA4D, SENP2, SENP6, SEPTIN7, SEPTIN9, SERINC2, SERPINB5, SERPINB8, SERPINH1, SERTAD1, SERTAD2, SET, SETX, SEZ6L2, SF1, SF3B1, SF3B2, SF3B4, SFSWAP, SFXN3, SGSH, SGSM3, SGTB, SH2D3A, SH3BP4, SH3GLB2, SH3RF2, SH3YL1, SHC1, SHFL, SHISA4, SHMT1, SHROOM3, SINHCAF, SIRAL2, SIRT6, SKIC2, SKIL, SLC12A4, SLC12A7, SLC16A1, SLC16A4, SLC17A5, SLC20A1, SLC25A1, SLC25A22, SLC25A23, SLC25A26, SLC25A3, SLC25A33, SLC25A37, SLC25A5, SLC2A1, SLC2A4RG, SLC30A9, SLC37A1, SLC37A3, SLC39A11, SLC39A13, SLC39A6, SLC3A2, SLC41A3, SLC44A2, SLC44A4, SLC4A1AP, SLC66A2, SLC67A1, SLC7A11, SLC9A1, SLC9D1, SLCO4A1, SLK, SLU7, SLX9, SMAD3, SMC5, SMG1, SMG7, SMIM29, SMPD1, SMTN, SMURF2, SMYD2, SMYD3, SMYD5, SNAP47, SNAPC2, SNRNP200, SNRNP48, SNRNP70, SNRPB, SNX1, SNX13, SNX14, SNX18, SNX4, SON, SORBS3, SORL1, SOX13, SP1, SP140L, SPAG9, SPATA20, SPATS2L, SPCS1, SPEN, SPIDR, SPIN1, SPINT1, SPIRE1, SPOP, SPRED1, SPRED2, SPRY2, SPTAN1, SPTBN1, SPTLC2, SPTY2D1, SQSTM1, SREBF1, SREBF2, SREK1IP1, SRF, SRP14, SRP68, SRPRA, SRPRB, SRRD, SRRM1, SRRM2, SRRT, SRSF3, SRSF4, SRSF9, SSR1, SSRP1, SSX2IP, ST13, ST3GAL5, STAM2, STAMBP, STARD3, STAT6, STAU1, STAU2, STK11IP, STK24, STK26, STK32C, STK40, STN1, STRAP, STRN3, STT3B, STX10, STX8, STXBP2, SUCLA2, SUCLG2, SUCO, SUGP2, SUMF2, SUN1, SUPT16H, SURF1, SURF6, SUZ12, SWAP70, SYMPK, SYNCRIP, SYVN1, TACC1, TACC3, TACSTD2, TADA2B, TADA3, TAF10, TAF13, TAF1B, TAF3, TARS1, TASOR2, TBC1D17, TBC1D2, TBC1D22A, TBC1D23, TBC1D25, TBC1D5, TBK1, TBL3, TBX3, TC2N, TCF25, TCF3, TCIRG1, TCOF1, TCP1, TENT5A, TFB1M, TFDP1, TFG, TGDS, TGFBI, TGFBR2, TGOLN2, TGS1, THAP4, THAP7, THOC2, THOC3, THOC5, THRAP3, TICAM1, TIMM22, TIMM44, TIMMDC1, TINAGL1, TINF2, TIPIN, TJP1, TJP2, TJP3, TKT, TLN1, TLNRD1, TM7SF2, TM9SF3, TMC4, TMC5, TMCC1, TMCO1, TMED2, TMED5, TMED9, TMEM106B, TMEM106C, TMEM120A, TMEM129, TMEM135, TMEM14A, TMEM165, TMEM18, TMEM183A, TMEM184C, TMEM214, TMEM216, TMEM245, TMEM259, TMEM39A, TMEM41B, TMEM45B, TMEM63B, TMEM70, TMEM81, TMEM87A, TMEM9, TMPO, TMUB2, TMX1, TNFRSF10A, TNFRSF10B, TNFRSF10D, TNFRSF12A, TNIP1, TNPO1, TNRC18, TNS3, TNS4, TOLLIP, TOM1, TOMM40, TOP2A, TOP2B, TOP3A, TOPBP1, TOR1AIP1, TOX4, TP53, TP53BP1, TPCN1, TPI1, TPP1, TPP2, TPR, TPX2, TRA2A, TRAF7, TRAPPC12, TRAPPC2L, TRAPPC8, TRIM15, TRIM25, TRIM33, TRIM35, TRIM37, TRIM5, TRIP12, TRIP4, TRMT10C, TRMT13, TRMT2A, TRNT1, TROAP, TRPC4AP, TRPM4, TRPM7, TRPT1, TSEN54, TSG101, TSKU, TSLIG3A, TSPAN1, TSPAN8, TSPO, TSR1, TSSC4, TTC17, TTC3, TTC9, TTLL12, TTYH3, TUBA4A, TUBB6, TUBG2, TUBGCP6, TVP23B, TWF1, TXLNA, TXN, TXNDC11, TXNDC17, TYK2, U2SURP, UBA6, UBAP1, UBAP2, UBAP2L, UBASH3B, UBB, UBC, UBE2C, UBE2D2, UBE2J1, UBE2L3, UBE2M, UBE2O, UBE2Q1, UBE2V2, UBL4A, UBQLN1, UBQLN4, UBR4, UBR5, UBTF, UBXN6, UCKL1, UFL1, UGDH, UGGT2, UGT8, ULK1, UMPS, UPF1, UPF2, UQCRB, URB1, USE1, USF2, USO1, USP10, USP15, USP16, USP19, USP22, USP33, USP34, USP36, USP45, USP48, USP53, USP7, USP8, USP9Y, UTP25, UTP6, VAT1, VBP1, VCF1, VCL, VCP, VEGFA, VEZF1, VGLL4, VILL, VPS18, VPS25, VPS26B, VPS33B, VPS35, VPS37B, VRK2, VWDE, WASHC4, WBP11, WDFY1, WDR1, WDR13, WDR18, WDR36, WDR46, WDR55, WDR75, WDSUB1, WFS1, WHRN, WIPF2, WNK1, WSB1, XAB2, XIAP, XPC, XPO1, XPO6, XPOT, XRCC1, XRRA1, YAP1, YEATS2, YIF1A, YIPF2, YME1L1, YPEL5, YTHDF1, YTHDF2, ZBED11, ZBTB21, ZBTB33, ZBTB35, ZBTB43, ZC3H11A, ZC3H13, ZC3H15, ZC3H7A, ZC3HAV1, ZCCHC10, ZCCHC7, ZDHHC12, ZFC3H1, ZFP36, ZFR, ZFYVE19, ZGPAT, ZMYM2, ZNF142, ZNF143, ZNF185, ZNF217, ZNF24, ZNF335, ZNF354B, ZNF480, ZNF513, ZNF558, ZNF598, ZNF638, ZNF668, ZNF687, ZNF692, ZNF768, ZNF800, ZP3, ZPR1, ZRANB2, ZSWIM8, ZUP1, ZYX

Column: Supplementary_Data1.xlsx-SI_A__MDAMB468_si_vs_scr_Nx-Unnamed_1
Caption: expressed between siMB and MB+ control cells under equivalent oxygen conditions (Tables I and **SI**)
Genes (657): A2M, ABHD8, ACLY, ACOT7, ACTB, ACTG1, ACTN1, ACTN4, ADGRG1, ADIRF, AFAP1L1, AGRN, AHCYL1, AKR1A1, AKR1B10, AKR1C1, AKR1C2, ALCAM, ALDH1A1, ALDH1A3, ALDH1B1, ALDH3B2, ALPG, ALPP, AMIGO2, AMOTL2, ANKRD1, ANKRD10, ANO1, ANXA1, ANXA2, ANXA3, ANXA8L1, API5, APLP2, APOBEC3B, APOBEC3C, ARF4, ARHGDIB, ARPC1B, ARPC5, ASS1, ATP1B1, ATP1B3, ATP2A2, ATP5F1B, ATP5MC2, ATP6V0D2, ATP6V1B1, AZGP1, B2M, BACE2, BARX2, BCAM, BICDL1, BIRC3, BMP1, BPGM, BTG1, BTG3, BTN3A2, BZW1, C11orf52, C12orf75, C19orf33, C1QTNF1, C1orf115, C2orf72, C3, C6orf15, C6orf47, CALB2, CALM2, CALM3, CALML5, CALR, CAMK2N1, CAP1, CAPN1, CAPN2, CAPN8, CASP14, CAST, CAT, CAV1, CAVIN1, CBS, CBX3, CCL2, CCN1, CCNC, CCND1, CCT2, CCT3, CCT4, CCT5, CCT6A, CCT7, CCT8, CD164, CD44, CD63, CD70, CD82, CDA, CDC20, CDCP1, CDKN1A, CDKN2C, CDKN2D, CEACAM6, CEMIP2, CFAP20, CHCHD2, CHI3L1, CHMP2A, CHMP4B, CIAO2B, CISD1, CKB, CKS2, CLDN1, CLDN10, CLDN7, CLN6, CLTA, CLU, CNBP, CNN2, CNN3, COL4A2, COTL1, CPA4, CREB3L4, CRIM1, CRYAB, CSAG2, CSAG3, CSRP1, CST6, CTSB, CTSD, CXCL1, CXCL16, CXCL8, CYP1B1, CYP4B1, CYP4X1, CYP4Z1, DAP, DAPL1, DBI, DBN1, DCTPP1, DDIT4, DDX21, DDX39B, DEFB1, DEGS1, DHCR24, DHCR7, DKK1, DNAJA1, DPM3, DRAP1, DTX4, DUSP12, DYNC2I2, E2F1, ECH1, ECHDC1, EDN1, EDN2, EFEMP1, EGFR, EGLN3, EIF3M, EIF4A1, EIF4G2, EIF4H, EIF5A, EIF6, ELAPOR1, ELF3, ELL2, ELSPBP1, EMC6, ENC1, ENO1, EPCAM, EPHA2, EPHB6, EPHX1, ETS1, EXT1, EZR, F2RL1, F3, FADS3, FAM167B, FAM20C, FAM32A, FAM50B, FARSA, FBLN1, FBXO2, FERMT2, FGFBP1, FJX1, FKBP4, FLNA, FOLR1, FOSL1, FOXQ1, FSCN1, FTSJ1, FXYD3, FXYD5, G3BP2, GABARAP, GABARAPL1, GADD45A, GADD45G, GANAB, GAPDH, GAS6, GBA1, GFPT2, GGT5, GGT6, GLO1, GLTP, GLUD1, GLUL, GLYATL2, GNG10, GOPC, GPAA1, GPC4, GPX4, GTF3C6, H1-0, H1-2, H2AC6, H2BC12, H2BC5, H3-3A, H3-3B, HACD1, HACD2, HAUS4, HCCS, HDAC5, HEG1, HES2, HES6, HIBADH, HIF1A, HLA-B, HMGA1, HMGN2, HMGN3, HNRNPH2, HSD17B2, HSP90AB1, HSPA1A, HSPA1B, HSPA8, HSPB1, HSPD1, HSPH1, ICAM1, ID1, IDH3B, IER2, IER5, IFFO2, IFNGR1, IFNGR2, IGFBP3, IGFL1, IKBKE, IL18, IL22RA2, IL27RA, IL32, IL7R, ILRUN, INHBB, INSIG1, IRX3, ISG15, ISYNA1, ITGA3, ITGAV, ITGB1, ITGB4, IVL, JAG1, JPT1, KCNN4, KCTD15, KIF3C, KIRREL1, KITLG, KLHDC3, KLHL5, KLK10, KLK5, KLK6, KPNA2, KRT10, KRT14, KRT15, KRT17, KRT18, KRT23, KRT34, KRT4, KRT5, KRT6B, KRT7, KRT75, KRT8, KRT80, KRT81, KRT86, KRTAP3-1, KYNU, L1CAM, LAGE3, LAMA5, LAMB1, LAMB3, LAMC2, LANCL2, LAPTM4B, LASP1, LBH, LDHA, LDHB, LGALS1, LGALS3, LIF, LIMA1, LOXL2, LRATD1, LSR, LYAR, LYNX1, LYPD6B, MAGOH, MAL, MAPK13, MARCKS, MB, MBNL2, MCFD2, MICA, MICB, MICOS10, MIMS2, MMADHC, MMP7, MRPL12, MRPL33, MRPL9, MRPS24, MSN, MT-ATP8, MT-CO1, MT-CYB, MT-ND1, MT-ND2, MT-ND3, MT-ND4, MT-ND4L, MT-ND5, MT-ND6, MT2A, MUC1, MUCL1, MYEOV, MYH9, MYL12A, MYO1B, MYOF, NCOA4, NCOA7, NEDD9, NENF, NEURL3, NFE2L3, NFKBIA, NFKBIE, NFKBIZ, NIPSNAP2, NOB1, NOTCH3, NPM1, NQO1, NUCLEOLIN, NUPR1, NUPR2, OAZ1, OBP2B, OLA1, OLFML3, OLR1, OPTN, OST4, P3H2, P4HB, PADI2, PAK1IP1, PCBP1, PCNA, PDCD4, PDGFB, PDLIM1, PDLIM7, PDZK1, PEA15, PERP, PFDN2, PFKP, PFN1, PHLDA2, PHLDA3, PI3, PICALM, PINK1, PIP, PITX1, PKM, PKN1, PLAAT2, PLAAT3, PLAAT4, PLEK2, PLEKHF1, PLOD3, PLS3, PMVK, PNP, PNRC2, POLD4, POPDC3, POU2AF2, POU2AF3, POU2F3, PPA1, PPDPF, PPME1, PPP1R1B, PPP1R3C, PRDX4, PRDX6, PREP, PRMT1, PRR9, PRRG4, PSENEN, PSMA2, PSMA7, PSMB3, PSMC4, PTGES, PTMA, PTMS, PTTG1IP, PXDN, PYCARD, PYCR2, RAB13, RAB31, RAC1, RACK1, RAN, RBM14-RBM4, RCN1, RDH10, REEP5, RELB, RGS2, RHBDL2, RHOA, RIPK4, RNF38, RPA1, RPL13, RPL13A, RPL39, RPL41, RPL5, RPLP1, RPS12, RPS17, RPS27, RPS28, RRM2, RRP9, RTN3, S100A10, S100A14, S100A16, S100A4, S100A7A, S100A8, S100A9, SAA2, SAA2-SAA4, SAT1, SCARA3, SCCPDH, SCD, SCGB2A2, SCPEP1, SDC4, SDCBP2, SEC61G, SELENBP1, SELENOP, SERPINA1, SERPINA3, SERPINB3, SERPINB4, SERPINB7, SET, SKA2, SLC12A2, SLC1A3, SLC1A5, SLC2A1, SLC35F2, SLC38A1, SLC38A2, SLC39A11, SLC39A7, SLC43A3, SLC44A2, SLC4A11, SLC6A12, SLCO4A1, SLPI, SLURP1, SLX9, SMAGP, SNRPB, SORT1, SPDEF, SPIRE1, SPRY2, SQSTM1, SREBF1, SRP9, SRSF1, STAC2, STARD10, STC2, STIP1, STMN1, STOML2, STRA6, SUGT1, SUMF2, SUMO2, SUSD2, SUSD3, SUSD4, SYNPO, SYT12, TAGLN, TAGLN2, TBATA, TBC1D2, TBCB, TCF19, TCP1, TGFB2, TGFBI, THBS1, THEM6, TIMP1, TIMP2, TINAGL1, TLE3, TLN1, TM4SF1, TMEM141, TMEM14A, TMEM14C, TMEM156, TMEM254, TMEM256, TMEM54, TMEM59, TMSB10, TMT1A, TNC, TNF, TNFAIP2, TNFAIP3, TNFRSF12A, TNFRSF21, TNIP1, TNS3, TOMM40, TPD52L1, TPI1, TPM1, TPM2, TPM4, TRAPPC5, TRIB3, TRIM29, TRIM47, TRIP10, TRMT1, TSC22D3, TSKU, TSPAN1, TSPAN13, TSPAN15, TST, TSTD1, TUBA1C, TUBB2A, TUBB4B, TUBB6, TXNDC5, UBA2, UBE2S, UBE2V1, UGCG, UQCC2, USP14, VAMP3, VAMP8, VCL, VDAC1, VGLL1, VIPR1, VOPP1, VSTM2L, VTCN1, WLS, WNT4, WWC1, XBP1, YBX2, YWHAG, YWHAH, YWHAZ, ZFP36L2, ZWINT, ZYX

Column: Supplementary_Data1.xlsx-SI_A__MDAMB468_si_vs_scr_Nx-Unnamed_3
Caption: expressed between siMB and MB+ control cells under equivalent oxygen conditions (Tables I and **SI**)
Genes (644): A2M, ABHD8, ACLY, ACOT7, ACTB, ACTG1, ACTN1, ACTN4, ADGRG1, ADIRF, AFAP1L1, AGRN, AHCYL1, AKR1A1, AKR1B10, ALCAM, ALDH1A1, ALDH1A3, ALDH1B1, ALDH3B2, ALPG, ALPP, AMIGO2, AMOTL2, ANKRD1, ANKRD10, ANO1, ANXA1, ANXA2, ANXA3, API5, APLP2, APOBEC3B, APOBEC3C, ARF4, ARHGDIB, ARPC1B, ARPC5, ASS1, ATP1B1, ATP1B3, ATP2A2, ATP5F1B, ATP5MC2, ATP6V0D2, ATP6V1B1, AZGP1, B2M, BACE2, BARX2, BCAM, BICDL1, BIRC3, BMP1, BPGM, BTG1, BTG3, BTN3A2, BZW1, C11orf52, C12orf75, C19orf33, C1QTNF1, C1orf115, C2orf72, C3, C6orf15, C6orf47, CALB2, CALML5, CALR, CAMK2N1, CAP1, CAPN1, CAPN2, CAPN8, CASP14, CAST, CAT, CAV1, CAVIN1, CBX3, CCL2, CCN1, CCNC, CCND1, CCT2, CCT3, CCT4, CCT5, CCT6A, CCT7, CCT8, CD164, CD44, CD63, CD70, CD82, CDA, CDC20, CDCP1, CDKN1A, CDKN2C, CDKN2D, CEACAM6, CEMIP2, CFAP20, CHCHD2, CHI3L1, CHMP2A, CHMP4B, CIAO2B, CISD1, CKB, CKS2, CLDN1, CLDN10, CLDN7, CLN6, CLTA, CLU, CNBP, CNN2, CNN3, COL4A2, COTL1, CPA4, CREB3L4, CRIM1, CRYAB, CSRP1, CST6, CTSB, CTSD, CXCL1, CXCL16, CXCL8, CYP1B1, CYP4B1, CYP4X1, CYP4Z1, DAP, DAPL1, DBI, DBN1, DCTPP1, DDIT4, DDX21, DDX39B, DEFB1, DEGS1, DHCR24, DHCR7, DKK1, DNAJA1, DPM3, DRAP1, DTX4, DUSP12, DYNC2I2, E2F1, ECH1, ECHDC1, EDN1, EDN2, EFEMP1, EGFR, EGLN3, EIF3M, EIF4A1, EIF4G2, EIF4H, EIF5A, EIF6, ELAPOR1, ELF3, ELL2, ELSPBP1, EMC6, ENC1, ENO1, EPCAM, EPHA2, EPHB6, EPHX1, ETS1, EXT1, EZR, F2RL1, F3, FADS3, FAM167B, FAM20C, FAM32A, FAM50B, FARSA, FBLN1, FBXO2, FERMT2, FGFBP1, FJX1, FKBP4, FLNA, FOLR1, FOSL1, FOXQ1, FSCN1, FTSJ1, FXYD3, FXYD5, G3BP2, GABARAP, GABARAPL1, GADD45A, GADD45G, GANAB, GAPDH, GAS6, GBA1, GFPT2, GGT5, GGT6, GLO1, GLTP, GLUD1, GLUL, GLYATL2, GNG10, GOPC, GPAA1, GPC4, GPX4, GTF3C6, H1-0, H1-2, H2AC6, H2BC12, H2BC5, HACD1, HACD2, HAUS4, HCCS, HDAC5, HEG1, HES2, HES6, HIBADH, HIF1A, HLA-B, HMGA1, HMGN2, HMGN3, HNRNPH2, HSD17B2, HSP90AB1, HSPA8, HSPB1, HSPD1, HSPH1, ICAM1, ID1, IDH3B, IER2, IER5, IFFO2, IFNGR1, IFNGR2, IGFBP3, IGFL1, IKBKE, IL18, IL22RA2, IL27RA, IL32, IL7R, ILRUN, INHBB, INSIG1, IRX3, ISG15, ISYNA1, ITGA3, ITGAV, ITGB1, ITGB4, IVL, JAG1, JPT1, KCNN4, KCTD15, KIF3C, KIRREL1, KITLG, KLHDC3, KLHL5, KLK10, KLK5, KLK6, KPNA2, KRT10, KRT14, KRT15, KRT17, KRT18, KRT23, KRT34, KRT4, KRT5, KRT6B, KRT7, KRT75, KRT8, KRT80, KRT81, KRT86, KRTAP3-1, KYNU, L1CAM, LAGE3, LAMA5, LAMB1, LAMB3, LAMC2, LANCL2, LAPTM4B, LASP1, LBH, LDHA, LDHB, LGALS1, LGALS3, LIF, LIMA1, LOXL2, LRATD1, LSR, LYAR, LYNX1, LYPD6B, MAGOH, MAL, MAPK13, MARCKS, MB, MBNL2, MCFD2, MICA, MICB, MICOS10, MIMS2, MMADHC, MMP7, MRPL12, MRPL33, MRPL9, MRPS24, MSN, MT-ATP8, MT-CO1, MT-CYB, MT-ND1, MT-ND2, MT-ND3, MT-ND4, MT-ND4L, MT-ND5, MT-ND6, MT2A, MUC1, MUCL1, MYEOV, MYH9, MYL12A, MYO1B, MYOF, NCOA4, NCOA7, NEDD9, NENF, NEURL3, NFE2L3, NFKBIA, NFKBIE, NFKBIZ, NIPSNAP2, NOB1, NOTCH3, NPM1, NQO1, NUCLEOLIN, NUPR1, NUPR2, OAZ1, OBP2B, OLA1, OLFML3, OLR1, OPTN, OST4, P3H2, P4HB, PADI2, PAK1IP1, PCBP1, PCNA, PDCD4, PDGFB, PDLIM1, PDLIM7, PDZK1, PEA15, PERP, PFDN2, PFKP, PFN1, PHLDA2, PHLDA3, PI3, PICALM, PINK1, PIP, PITX1, PKM, PKN1, PLAAT2, PLAAT3, PLAAT4, PLEK2, PLEKHF1, PLOD3, PLS3, PMVK, PNP, PNRC2, POLD4, POPDC3, POU2AF2, POU2AF3, POU2F3, PPA1, PPDPF, PPME1, PPP1R1B, PPP1R3C, PRDX4, PRDX6, PREP, PRMT1, PRR9, PRRG4, PSENEN, PSMA2, PSMA7, PSMB3, PSMC4, PTGES, PTMA, PTMS, PTTG1IP, PXDN, PYCARD, PYCR2, RAB13, RAB31, RAC1, RACK1, RAN, RBM14-RBM4, RCN1, RDH10, REEP5, RELB, RGS2, RHBDL2, RHOA, RIPK4, RNF38, RPA1, RPL13, RPL13A, RPL39, RPL41, RPL5, RPLP1, RPS12, RPS17, RPS27, RPS28, RRM2, RRP9, RTN3, S100A10, S100A14, S100A16, S100A4, S100A7A, S100A8, S100A9, SAA2, SAA2-SAA4, SAT1, SCARA3, SCCPDH, SCD, SCGB2A2, SCPEP1, SDC4, SDCBP2, SEC61G, SELENBP1, SELENOP, SERPINA1, SERPINA3, SERPINB3, SERPINB4, SERPINB7, SET, SKA2, SLC12A2, SLC1A3, SLC1A5, SLC2A1, SLC35F2, SLC38A1, SLC38A2, SLC39A11, SLC39A7, SLC43A3, SLC44A2, SLC4A11, SLC6A12, SLCO4A1, SLPI, SLURP1, SLX9, SMAGP, SNRPB, SORT1, SPDEF, SPIRE1, SPRY2, SQSTM1, SREBF1, SRP9, SRSF1, STAC2, STARD10, STC2, STIP1, STMN1, STOML2, STRA6, SUGT1, SUMF2, SUMO2, SUSD2, SUSD3, SUSD4, SYNPO, SYT12, TAGLN, TAGLN2, TBATA, TBC1D2, TBCB, TCF19, TCP1, TGFB2, TGFBI, THBS1, THEM6, TIMP1, TIMP2, TINAGL1, TLE3, TLN1, TM4SF1, TMEM141, TMEM14A, TMEM14C, TMEM156, TMEM254, TMEM256, TMEM54, TMEM59, TMT1A, TNC, TNF, TNFAIP2, TNFAIP3, TNFRSF12A, TNFRSF21, TNIP1, TNS3, TOMM40, TPD52L1, TPI1, TPM1, TPM2, TPM4, TRAPPC5, TRIB3, TRIM29, TRIM47, TRIP10, TRMT1, TSC22D3, TSKU, TSPAN1, TSPAN13, TSPAN15, TST, TSTD1, TUBA1C, TUBB2A, TUBB4B, TUBB6, TXNDC5, UBA2, UBE2S, UBE2V1, UGCG, UQCC2, USP14, VAMP3, VAMP8, VCL, VDAC1, VGLL1, VIPR1, VOPP1, VSTM2L, VTCN1, WLS, WNT4, WWC1, XBP1, YBX2, YWHAG, YWHAH, YWHAZ, ZFP36L2, ZWINT, ZYX
